Paper: PMC13749294
Source: Rummagene, which extracts columns of genes from supplementary tables. Genes are given as human symbols even where the study used another organism, and not in the table's order.

Column: ANIE-65-e3462462-s001.docx-8-Atom_2
Genes (7): C2 C3 C4A C6 C7 C9 SUPT20H

Column: ANIE-65-e3462462-s001.docx-14-Atom_2
Genes (5): C2 C3 C4A C5 C7

Column: ANIE-65-e3462462-s001.docx-14-Atom_3; ANIE-65-e3462462-s001.docx-15-D_1
Genes (5): C12orf57 C5 C6 C7 C9

Column: ANIE-65-e3462462-s001.docx-15-D
Genes (6): C2 C3 C4A C5 C6 C9

Column: ANIE-65-e3462462-s001.docx-15-A_1
Genes (5): C12orf57 C2 C3 C7 C9
